Paper: PMC9622773
Gene lists read by software from the paper's tables and supplementary files (Rummagene). Names were converted to human gene symbols, whatever the organism studied; row order is not kept.

Column: Table1.DOCX-0-Gene
Caption: Click here for additional data file
Genes (10): AIFM1, BAK1, BAX, CASP10, CASP3, CASP8, CASP9, HTRA2, NFKB1, RIPK1
